Paper: PMC12518618
Source: Rummagene, which extracts columns of genes from supplementary tables. Genes are given as human symbols even where the study used another organism, and not in the table's order.

Column: 41467_2025_64945_MOESM6_ESM.xlsx-Fig_5-5B
Genes (25): SST, KNG1, CXCL2, CD1A, IFI16, CD5L, CXCL8, CXCL1, CXCL13, CCL5, S100A9, CXCL10, CD207, ELF5, CD1E, ARFGEF3, S100A12, SPRR2A, TMEM174, APOBEC3A, CXCL6, S100A8, OGN, ALDH1A3, PPP1R1B
